Gene lists read by software from the paper's tables and supplementary files (Rummagene). Names were converted to human gene symbols, whatever the organism studied; row order is not kept.

Genes (22): TMPRSS11B, CHMP2A, TMPRSS4, RHOA, AP2A2, LY6E, TMPRSS2, IFITM2, ZCRB1, RAB14, CTSL, ACE2, TOP3B, IFITM3, FURIN, IFITM1, AP2M1, CTSB, TAPT1, RAB10, RAB1A, TMPRSS11A
Column: media-2.xlsx-SCARFs-Confirmed_receptors_for_SARS-CoV-2
Caption: referred to as SCARFs for SARS-CoV-2 and Coronavirus-Associated Receptors and Factors (Figure 1A and **Table S2**)

Genes (1328): FST, MYLK, PPP4C, TMSB10, TERF2IP, TRAM1, HCST, CAPZB, IGFBP7, RHOA, TOB1, PEG3, IL6ST, RPS3, WSB1, ICAM1, CST7, ARPC5, CCL5, ERRFI1, ARC, CD2, UROS, RPL28, KCTD12, JUN, ENAH, CIB1, SNRPF, GNAI3, ARPC1B, SNRPE, ELAVL1, HNRNPF, ACSM3, SELENOK, PHPT1, DMAC1, FOS, ACSL4, STMN1, UQCRFS1, RPS6, NPM1, ATP5F1A, AQP1, NENF, SEC61B, RSRP1, SERPINB9, SARAF, GEM, GPX3, PRCP, SOCS2, TSTD1, IRF1, ITGB2, RPS26, PLN, HSD17B11, SOD2, SNRPD2, MRPL22, COA3, NDUFAB1, SERP1, CATSPERE, RPL12, SMARCA1, CNN3, RHOBTB3, NAA38, IVNS1ABP, RPS27A, B2M, LIMS1, RASD1, CTSW, TCEAL8, SDCBP, LSM7, PNKD, RPS4X, CCL21, GLUL, CAVIN2, LMCD1, UBE2K, NRN1, CYP2E1, CMTM3, NFKBIA, EMC10, LSP1, MZT2A, ATP5F1C, ATF3, MDH2, NDUFAF3, IL2RG, GUK1, WIPF3, PLAT, RNASET2, TSPO, NDRG2, ISG20, GZMB, SOCS3, SQSTM1, ID2, NR4A2, EIF1B, MYO10, RPL9, MT-ND4, RPL36, ATP6V0E1, STING1, IFI27L1, CFLAR, BLOC1S1, CTSS, PRR13, GNG11, MAFB, IMPDH2, NAMPT, TUBB2A, SOX4, PCBP2, FKBP9, ITM2B, PRDX5, FILIP1L, APP, CCND2, HSPG2, HACD3, PLA2G12A, CD37, MARCKS, RGS5, RPL11, BGN, RGS16, ERH, PLS3, IFI16, LAPTM4B, ADGRE5, ATP5F1B, PCDH17, CSTB, PLD3, LSM4, CDC42SE2, NME3, HUWE1, GSPT1, UBL5, CLIC1, TCEA3, TJP1, PSMB5, ANKRD12, PIM1, THBD, AMD1, G3BP2, MT-ND1, MYDGF, CORO1A, FKBP4, HSPA6, KLRB1, DDX24, CCL14, BNIP3L, GPR183, UBE2I, EBPL, CALCRL, NDUFC2, NME1, NDUFA11, PTGES3, GNAS, PPP1R2, MT-CO1, MPLKIP, CD55, COX7C, SNRPD3, OGN, SEC14L1, BST2, NAA50, RHOG, LBH, CLNS1A, RPL5, RBM8A, COX6B1, ADIRF, RPS9, DDIT4, EPHX1, CLEC2B, KANK2, PHF6, LSM3, UBE2L3, SAT2, RAB5C, PTTG1IP, COXFA4, IFIT1, ISCU, SLC25A5, CAVIN1, RERGL, MEAF6, RAN, PGM1, POLR2G, UGCG, ACTN1, SSBP1, YWHAE, TPM3, IFT25, ACTB, RPS18, RPL10A, GSTP1, TIMP1, ARL2BP, COX7A2, C11orf96, DUSP1, RTN4, NAP1L1, LAPTM4A, POR, PDIA6, MEX3B, NUDT4, COX5A, OAZ1, HSD17B1, RSL24D1, NOTCH3, MPC2, ZC3H12A, ACP1, RPS5, KTN1, ATP5ME, DUSP11, C12orf57, HTRA1, ATP5MK, PECAM1, TMEM123, BTG2, TUBB4B, FDPS, TBCB, SRSF2, SELENOP, MT-ND4L, RPS27L, HMGN1, KHDRBS1, FDFT1, RPL14, MYL12A, ETS2, PSMA3, GTF2I, VWF, SMC3, MSN, ATP5PO, NBL1, BTF3L4, MT1X, CMTM6, YBX3, COX6A1, HSPA5, BAMBI, PPA1, GSTA4, AP2S1, TMEM97, TCF25, RPL26, MT-CO2, ZNF428, POLR2I, TMEM14A, NET1, CD63, RTRAF, CXCR4, CAV1, SYPL1, IGFBP4, HLA-B, RBM7, TMEM70, ZNF385D, NDUFB9, SRI, IRS1, RPL36AL, TSC22D3, TNFRSF10D, MAP3K7CL, STAT3, HSPA2, SNAI1, SF3B2, RPAIN, ATF4, PALLD, HMGN2, NDUFB6, UQCR10, USP48, NDUFA2, RALB, PSMD14, LMOD1, DDX5, YWHAB, S100A16, EMP1, ATP1B1, SELENOW, ATP1B3, GABARAPL2, PABPN1, POLR2F, PRMT1, MICOS10, ACTG1, AP2M1, SNRPB2, EIF4A2, MRPS15, FCER1G, GASK1B, LSM5, UQCRC1, EEF1B2, PHLDA2, RPL27A, COL6A1, FHL2, GSTM3, GZMA, TRMT112, PPARG, ARHGDIA, LAP3, BZW1, RPL35A, TSHZ2, LUM, CYTIP, NUP214, RAB6A, CCN1, ELOB, GADD45G, DCN, FLOT1, CCNG1, ACTA2, LEPROTL1, PARP1, REL, FABP5, PSMC1, SCD, EEF2, SRSF3, EAPP, MYL12B, NDUFB2, PDCD5, NDUFA3, BEX2, MRPS21, PUF60, SLC2A3, EZR, ZNF331, HLA-DRB1, DAB2, CKS2, PSMA1, BEX1, HES4, OSR2, GPX4, CKB, CEBPD, COMT, KLF4, PSME1, NDP, STOM, SPARC, PSMB11, C1S, RPS17, SDHC, VCAN, SAMSN1, OAZ2, FAU, PPP1CA, MDK, JUNB, GNG5, DDOST, HLA-DPB1, SSR4, RPL17, RPL3, MT-ND2, MRPL14, TSC22D1, SIVA1, IDH1, SNRPD1, TOP1, DUSP23, MRPL16, DRC9, UBE2S, FKBP8, RABAC1, RPL23A, SIGLEC11, RPSA, AP1S2, CHCHD10, RNF7, SCP2, RPLP0, BTG1, IFNGR1, ANAPC16, VPS35, CALM2, PFN1, MYC, PDIA4, CCDC3, SPINT2, RAB2A, ADAMTS5, YPEL5, EPS8, ITGB1, HDAC2, IFI44L, ANXA2, MT-CYB, PSMB2, TFPI, PABPC1, EPDR1, SF3B6, ACTR3, PFDN4, NXF1, DBI, BSG, JAK1, NICOL1, MACROH2A2, NCOR2, FKBP3, MGP, SRP14, TSPYL1, DUSP2, RHEB, PAFAH1B3, CAPZA1, PSMD7, ENY2, RPL29, HIGD2A, HNRNPA1, HSPA1A, ARID5A, SNRPC, NDUFV2, ARID5B, MT-ND5, GJA4, ARL6IP5, LHFPL6, DAPL1, PNP, ANGPT2, TXNDC17, FXYD1, CD7, PTMS, SELENOT, PPP1R12B, HS6ST1, LITAF, DYNLT1, RPS23, INHA, NFE2L2, S100B, BAX, IFI27, BCAM, NDUFB8, CD47, PLIN2, EBF1, CLEC14A, BCAT1, FSCN1, COX4I1, HES1, NEDD8, DEPP1, SPRR2F, TAGLN2, ABRACL, HLA-DRB5, CYBA, TSPO2, KRT8, ADGRL4, CHIC2, TGIF1, DDX51, PYURF, DNAJB11, HERPUD1, HSDL2, RAD23B, MTHFD2, C1QBP, IL32, IFI35, MGARP, RPS3A, RPS15A, ARPC3, PPP1CB, COX7B, COL4A2, TBCA, BEX4, CALD1, PPIB, TMA7, MACROH2A1, GMFG, ACADVL, PTP4A3, ATP5MC1, CXCL2, WTAP, RPS14, VAPA, TM4SF18, CCDC80, SNRPN, FOXP1, SPARCL1, HINT1, RPL35, SMS, ANP32B, COMMD6, RPL38, HIF1A, LMBR1L, TXN2, SFRP4, RRAD, LSM6, CCDC90B, CCN2, GREB1, PRDX2, RPL34, AEBP1, TTC3, MRPL42, TMEM106C, GATA4, ATP5MC3, SUMO2, GRB14, TIMM13, CDC42SE1, CFDP1, PRDX1, PDGFRB, EIF4E, TUBB, ID1, UQCRQ, RPL21, UBC, DNAJB1, CD9, RPS27, BIRC3, NUDC, CAV2, CYCS, NOP9, PDCD6, AMH, MANF, CD69, NCOA7, SF3B5, PRSS23, GATM, TMEM50A, MRPS6, SAT1, RSL1D1, PGAM1, ATP6V0D1, SELENOM, ISYNA1, DAAM1, TMEM147, NDUFA1, MAP1B, ENPP2, NDUFS5, FUS, CHCHD2, NDUFC1, ARHGAP29, DST, DAG1, ACTN4, HEXIM1, CNOT7, UBE2V2, ARPC1A, PPP1R10, RPS19, CBX6, EEF1G, PSMA4, BAZ1A, PTRHD1, HLA-DQA1, ENO1, PHB1, SPCS2, GIMAP8, JPT1, MAFF, EFNA1, PLEKHJ1, TOB2, SRGN, MRPL23, HNRNPH3, EIF5A, OST4, ATP6V1F, EIF2AK2, SH3BP5, MSI2, DNAJB4, GSN, MZT2B, MYADM, PSMB7, SELENOH, PET100, SNU13, RPL7A, NKG7, NDUFB11, H1-0, HSPA1B, VDAC3, APEX1, RPS25, MT-ND3, PDLIM1, SOD3, MYL9, MRPL51, MYLIP, OSER1, MIF, ALDOA, SDC2, HIGD1A, SKP1, COL1A1, HLA-DQB1, TUBA1C, UGP2, MGST3, INSIG1, HSPH1, SELE, SPART, FKBP1A, GTF3C6, ATP5MF, TYMP, ROMO1, EIF4G1, COL18A1, GUCY1A1, RPS20, HLA-DRA, GSTA1, LCP1, MT2A, DYNLRB1, RHOC, GIMAP7, CTSD, TAGLN, CD151, PSMC3, TPT1, PLAC9, TCF21, FXYD5, TPI1, SLIRP, CCDC50, METTL26, NUTF2, PPP2R5C, NDUFS8, LRAT, CSRNP1, ARHGDIB, CFL1, CSRP1, RPL32, A2M, CD44, RPS13, VMP1, LGALS3BP, SLC38A2, STK17A, ARRDC3, ANAPC11, CIRBP, RAC1, AURKAIP1, H2AX, SERPINH1, TXNDC12, TYROBP, RPL6, S100A4, AVPI1, IGFBP5, EIF3F, RPS29, CFH, ATP6V0B, AXL, IER2, OSTC, CYB5R3, TMEM219, NDUFB10, MAP1LC3A, MLF1, GBP1, SERPINE2, LCMT1, DAD1, TNNI3, VDAC2, PDK4, IFIT3, NEU1, ADAMTS1, PSMB8, NECTIN2, RPL39, SLC16A1, KMT2E, BTG3, ANXA1, POLR2J, RCN2, EMX2, PGF, EIF3J, WASF1, AKR1B1, KRT18, PTK2, ZNF706, MAP4K4, PGK1, TMED10, ERG28, PGLS, PEG10, ISG15, HSP90AA1, GLIPR1, RPL18, HSD17B10, HLA-DMA, CLEC2D, PPDPF, NDUFB3, INHBB, HSBP1, FAM241A, HNRNPA0, NASP, MAP3K13, EIF3E, CD3D, COL4A1, RPL13, RBPMS, FXYD6, GADD45A, FLNA, BLOC1S2, SRSF9, LDHA, SYNE2, IFI6, PDLIM7, CDH2, RNF11, CDKN1A, PTPRC, ROCK1, ANXA11, POMP, NR2F2, MAGED2, KLF6, FGF7, SLC25A3, CWC15, COXFA4L2, LIMD2, SGCE, MFGE8, HLA-E, YAP1, DNPH1, PSMA7, UBE2D3, DPY30, CAMTA1, MDH1, PLIN3, ME2, SCAND1, RPL15, ST3GAL4, DYNLL1, PPP2R1A, COTL1, NDUFB7, H2AZ2, MORF4L2, PPP1R12A, DPYSL3, CALR, CNPY2, TMEM120A, VIM, CALM3, IFRD1, EMP3, BMPR2, PPHLN1, PAIP1, SNRPG, GNAI1, XBP1, PLK2, TXN, SYAP1, PRR15, TMEM258, SEC61G, SH3BGRL, RNASEH2C, FCGRT, MBNL1, CRYAB, HSPA8, COPE, PHLDA1, LRRFIP1, CALM1, AKAP13, MARCKSL1, EPAS1, NFIB, PNRC2, FAM204A, NHP2, TIMP2, UAP1, TMED9, DSTN, VPS29, GNL3, TPM2, TUBA1A, HBP1, MPST, SERPING1, CARHSP1, MIDN, LPL, RPL8, PSMD4, NDUFA6, PIM3, CD53, NUPR1, LPAR6, SPTSSA, CRIP1, RSRC2, PPP1R15A, TSPAN7, EIF6, MAGOH, SRPX, TNFSF10, HMGB2, NINJ1, NDFIP1, AKAP9, PSMD2, RDX, TSPAN6, PKM, ADM, CRIP2, ARID4B, GIMAP6, MYO1B, COL1A2, UBA52, RHOB, C1R, IER3, GADD45B, UQCR11, CBX3, RPS15, CLDN5, ADRM1, CRISPLD2, NDUFS6, RPS7, UQCRH, YWHAZ, DDIT3, LDB2, STAR, PPFIBP1, MRPL55, CTNNB1, RPL18A, DPP7, PRRC2C, RPL24, DUSP6, UBE2E3, ZFAND6, SUMO1, PSMA2, COX8A, PPP1R14A, EIF5, SGK1, CDC37, BANF1, RPL7, DAZAP2, UBA2, ATP5IF1, NR4A1, CFI, SMARCE1, NNMT, CYC1, P3H2, CAVIN3, LMNA, CCDC85B, HOPX, GRIK1, PRKAR2B, TXNIP, NTRK2, COL6A2, PCNP, CITED2, RPL31, ID3, CLU, COX5B, UBXN8, HNRNPA1L2, RPL26L1, NONO, TUBA4A, FOSB, RGS2, SMARCB1, NDUFS7, IGFBP2, DDX17, MYL6B, CEBPB, RPS8, SUB1, RPS24, POLR2L, NOP10, RARRES2, SERF2, BBLN, ERP29, PRMT2, MTUS1, LAPTM5, CUEDC2, CPE, MYH11, ARL4A, GADD45GIP1, FDXR, PSMB3, MAP2K3, EDN1, RAB5IF, UQCRB, STMP1, NDUFB5, CIAO2B, TMSB4X, PHEX, ZBTB16, FAM177A1, FN1, RBBP4, IFITM2, ZFP36, EIF4A3, NPDC1, HNRNPD, SRSF7, NDUFA7, ST13, CCNL1, MAP1LC3B, RPL10, MFAP4, DNAJB9, TRAPPC4, CD52, PAIP2, JMJD1C, ATP5PF, LIFR, TIMM8B, YWHAH, ITM2A, ELF1, EVI2B, AFF4, ZFP36L1, FTH1, RPL36A, IFI44, PRELID1, ECH1, NPC2, TSPAN4, RBP1, TM4SF1, GAPDH, TUBA1B, JTB, LPXN, RANBP1, SP100, THBS1, CHMP4B, C6orf62, C7, TCEAL9, MTRFR, NME4, BRD2, DNAJA1, S100A11, GJA1, RPL41, IFITM3, MYL6, PLP2, ATP5MJ, UQCC2, CD74, WWTR1, EIF4EBP1, NDUFA12, RPL23, DDAH2, PARK7, REEP6, PPP1CC, ARF4, SQLE, LGALS3, MRPL11, HNRNPR, APOA1, SH3BGRL3, RGCC, APRT, CAPZA2, KLRD1, ATOX1, TOPORS, S100A10, RPL30, RBMX, OCIAD1, SELENOS, CSRP2, COX6C, EGR1, SMDT1, FRZB, RACK1, MRPL4, MGST2, METAP2, TINAGL1, TAF7, STOML2, COPS6, ARGLU1, SERPINF1, NDUFA13, PTN, DOK2, INTS6, ESAM, PLAAT3, ARF5, PIN1, AKAP12, TPM1, ESD, LEPROT, CD59, VDAC1, CHMP5, MYCT1, SOWAHC, WIPF1, P4HB, HSPB1, CDC42, SLC25A25, NDUFS4, MKRN1, PNRC1, RAP1B, HDDC2, C9orf78, TCAF1, CYB5A, ELK1, GTF2H5, PRDX3, ALOX5AP, MT-CO3, MAOB, VAMP8, EGFL7, TOMM22, PKIG, UBB, EFHD1, BAG3, EID1, CTTN, TMEM14B, DUT, OAT, LSM2, PCF11, HS3ST1, RAMP2, PEBP1, OCIAD2, RPL37A, ELOC, TRA2B, MFAP2, GPX1, ZC3HAV1, BUB3, CHURC1, ATP5MC2, SEC31A, MT-ATP6, KLF10, PSMB6, UBE2A, RPS16, ARF6, CCNI, RAB11A, LDHB, HMGB1, COPZ1, PSME2, CLIC2, HHEX, EMCN, YPEL2, LY6E, MOB1A, EIF3H, ANXA6, CYRIB, CHD1, RPLP1, APOE, SMIM30, TCF4, SUMO3, LGALS1, TIMP3, SRSF5, H3-3A, C19orf53, TCEAL4, RBX1, MEF2C, ATP5F1E, CNN1, NR5A2, ENSA, HLA-A, PSMB1, TUFM, DSP, RILPL2, SRP9, HLA-DPA1, CREM, DGUOK, TGFB1, TRAPPC1, HLA-C, HSP90AB1, DDX3X, IFITM1, MX1, SLC25A6, PSMA5, HSPA9, TGFB1I1, NSG1, ARPC2, ATP5MG, USO1, PRDX4, COPS9, TM7SF2, CAP1, RPS12, RNF19A, LUZP1, SUPT4H1, S100A6, CD99, SPRY1, RPL13A, ECHS1, ACKR1, CCL2, BEX3, STK4, SERTAD1, TNFAIP3
Column: media-5.xlsx-Ovarian_cell_markers-Unnamed_0
Caption: TMPRSS2 or FURIN and moderate levels of ANPEP (~5% double-positive with TMPRSS2 or FURIN) (**Table S5**)

Genes (1315): NNMT, GLUL, DNAJB9, NDP, MAP3K7CL, CCN2, TMEM147, BTF3L4, SOD3, MT-ND5, HLA-DRB5, SERPINE2, PSMB5, NFKBIA, NEU1, ZC3H12A, NASP, TMEM14B, NDUFA13, AQP1, SGCE, TUFM, TGIF1, AP1S2, RHOB, TRAPPC1, DSTN, CRISPLD2, SDCBP, FDFT1, IFIT1, MIF, ITGB1, RAP1B, NPC2, SERP1, RPS27A, PNRC1, MZT2B, CYBA, RGCC, RBM7, SELENOM, CD55, EIF3F, RPS5, HSD17B11, ATP6V0B, RPLP0, KLRB1, FOS, TOB1, RPS27, EGR1, CD63, FCER1G, COXFA4, TRMT112, EPAS1, CDH2, RILPL2, CD3D, POLR2G, SRSF2, TM7SF2, LGALS1, MT-CO3, JTB, CEBPB, TGFB1, CALM2, COX7A2, PARP1, ID2, SERPINH1, OAZ2, TBCA, BCAT1, HBP1, DUSP6, GNL3, COX6B1, TMEM219, LAP3, MRPL11, HSPH1, BBLN, PIN1, PFDN4, DGUOK, SELENOP, PARK7, NDUFS8, SRP14, USP48, TMEM97, PSME1, UBB, OSTC, YWHAB, OSR2, ARPC2, RNF19A, FLNA, ARPC1B, TUBA1B, NME3, IFITM3, ELF1, YPEL5, LEPROTL1, RALB, HINT1, RBBP4, PTP4A3, RDX, ARID4B, PPA1, ZBTB16, CLEC2D, CXCR4, SH3BP5, ISG15, ESD, GZMA, GRIK1, VPS29, PPDPF, PUF60, PDLIM7, TNFRSF10D, CSRNP1, TMEM106C, CHMP4B, GIMAP6, MARCKSL1, ALDOA, HMGN1, SCP2, MYLK, CYC1, GRB14, MRPS15, RPS4X, ANXA2, GZMB, C12orf57, TNFSF10, EIF5, PABPC1, TAF7, ISG20, RGS16, PEG10, SOCS3, GADD45B, NOTCH3, RPL15, CCNL1, RPS6, PPP1R15A, LSM3, PSMD7, COTL1, YWHAE, NDUFC1, PLEKHJ1, CNPY2, SNRPC, COL1A2, PLIN2, MSN, RGS2, SLC25A6, BAX, CIRBP, ATP6V0D1, SLC16A1, SEC61B, COPS6, CD47, EPS8, RARRES2, RNF7, COPS9, RASD1, POLR2F, DDAH2, FKBP4, BNIP3L, SELENOW, ACKR1, REL, CIAO2B, NECTIN2, TSC22D1, PRRC2C, SPARC, RPL21, PDK4, PRDX2, FKBP3, NDUFS7, KANK2, THBD, MYL12B, COMT, COA3, RPL36A, CTNNB1, PLAC9, PSMC3, IER2, POLR2L, DAPL1, HSPB1, RPL31, APOE, SAT2, GBP1, HEXIM1, TUBA1A, ARID5B, CHURC1, ERH, GNG5, RPL6, ZFP36L1, CDC42SE1, MACROH2A1, ANXA1, MTUS1, ATP6V0E1, ATP5MC2, INSIG1, ATP5F1A, CNN1, FRZB, PEG3, RPS14, WSB1, HMGB1, ABRACL, ADGRL4, IGFBP7, TIMP2, CEBPD, MKRN1, ADGRE5, SMS, SDHC, CD151, CAPZA2, ETS2, HLA-DRA, APRT, BUB3, GTF3C6, THBS1, STK17A, RPS16, SOD2, TMEM123, SELE, CAMTA1, EGFL7, FXYD1, PPP4C, HMGB2, VAMP8, GSPT1, MGARP, DAAM1, RTN4, RNASET2, DDIT4, SRSF5, SRPX, TYMP, CAPZB, IFITM1, MAP1B, NDFIP1, TM4SF18, C1QBP, NPM1, FOSB, PPP1R2, MGP, LCP1, MYL6B, PTRHD1, DUT, NDUFB9, GASK1B, SNRPB2, RAB2A, GPX1, CNN3, NAMPT, ELAVL1, RHEB, ACSL4, LITAF, EEF1B2, MEF2C, RAB6A, CKB, NR2F2, POR, MPC2, LRRFIP1, AKAP13, RPS7, PSMB8, RPL37A, ADRM1, TRAPPC4, EIF3J, HMGN2, RBPMS, IRF1, FKBP8, FKBP1A, CDC37, PRMT2, GTF2H5, MT2A, SERPING1, VPS35, NDUFB7, SPART, C9orf78, NR4A2, VDAC2, IFI27L1, RAB5IF, PCNP, ANAPC16, ST13, ATP5IF1, HSD17B1, S100A11, ATF3, SGK1, ENPP2, MFGE8, BANF1, PPP1CB, RPL13A, RAB5C, PPARG, HSBP1, PGLS, RRAD, IL6ST, NDUFB5, MBNL1, CCDC90B, PRDX4, PDIA4, SPINT2, SPCS2, PAIP1, ARPC5, PLAT, MRPL55, EZR, PHEX, NDUFA11, MYL12A, IVNS1ABP, TRAM1, UQCR11, PLP2, COMMD6, BEX2, RPS29, METTL26, SLIRP, PTK2, S100A16, RTRAF, POLR2I, LSM2, ROMO1, UQCR10, CAV1, DAB2, UBC, RPL36, ID3, SMIM30, RPL10, FAM177A1, TUBB2A, JUNB, PECAM1, SYAP1, OAT, LMBR1L, CFL1, MT-CO2, COX6A1, HLA-DQB1, ESAM, NDUFA1, CFH, OAZ1, DUSP1, EIF2AK2, HNRNPA0, RPL41, PNP, SUPT4H1, SAMSN1, PKM, DDX3X, RPSA, FTH1, MRPL16, ZC3HAV1, MRPL51, UQCRQ, VIM, ATP5MK, SNRPD2, PSMA5, TCEAL8, HES4, VDAC3, NPDC1, HSPA8, P3H2, MEAF6, SCAND1, TUBA1C, ATP5F1B, CD59, CCNI, BTG3, RPL28, MAP3K13, CD53, COX5A, PHPT1, FOXP1, UGCG, SIGLEC11, PRDX1, GMFG, ACP1, RPS23, RPL3, DRC9, ISYNA1, SUMO1, PGAM1, IFI6, CREM, STAT3, CCDC50, MRPL42, RPL36AL, ARID5A, DDX24, CDC42SE2, PNKD, MT-ND1, PSMA1, TPM1, ACADVL, CAP1, SERTAD1, SRGN, PRDX5, HLA-DQA1, ARL6IP5, PPP2R1A, LSP1, CD7, YWHAZ, SELENOS, MPST, NRN1, NDUFB3, EIF4A2, CALD1, SSR4, LEPROT, VAPA, COPZ1, WIPF1, CCL14, CMTM6, TCEAL4, PTN, MYO1B, NET1, AURKAIP1, STMP1, NR5A2, CITED2, HLA-A, RPL7A, SMDT1, ATP1B3, YBX3, HIGD2A, COPE, COL1A1, BGN, PRR13, SLC25A5, BAG3, TM4SF1, SF3B2, ATP5MG, MAFB, ZNF331, UBL5, GJA4, GUCY1A1, ME2, AEBP1, CSTB, PDCD5, COL6A2, HNRNPD, DBI, TMSB4X, RACK1, CALCRL, CALM1, DPYSL3, GNG11, CDKN1A, JUN, SYPL1, SUB1, CORO1A, MRPS6, PIM3, SLC38A2, PCBP2, RPL39, TXN2, PSMB6, LIFR, MZT2A, LDHB, ATP6V1F, HLA-E, ELK1, SUMO2, DYNLRB1, TIMM13, C1R, CST7, CWC15, MTHFD2, HLA-DMA, IER3, EEF2, CCN1, HNRNPH3, GABARAPL2, FUS, GADD45G, SLC2A3, DST, NFE2L2, SAT1, PSMA4, RPL30, FXYD6, RPL12, SF3B5, LRAT, FKBP9, TMEM70, SELENOK, NUP214, HNRNPF, MYH11, SPTSSA, ROCK1, AKAP12, TSPAN7, IGFBP5, RPL14, EIF4E, BTG2, TNFAIP3, NDUFA3, RBM8A, MARCKS, PLS3, RCN2, YWHAH, SRI, CBX6, CD99, PRSS23, GTF2I, KLRD1, PPP1R12B, NME4, CIB1, PHB1, CTSW, MPLKIP, PPHLN1, PPFIBP1, PRKAR2B, EIF4EBP1, OGN, SQLE, MIDN, TTC3, MACROH2A2, STAR, RSRP1, CLDN5, ARPC1A, MAP1LC3A, POLR2J, HDAC2, SIVA1, GSTM3, DDOST, CCNG1, ERRFI1, S100A4, MRPL22, PSMD2, TCF4, TUBB, CCDC80, ENY2, LAPTM4A, MT1X, CDC42, COX5B, FILIP1L, DYNLT1, GEM, UBE2L3, CLEC2B, SELENOT, NTRK2, HSP90AB1, MT-CO1, UAP1, DCN, NEDD8, A2M, MANF, PCF11, RPL35A, RHOA, CAVIN1, IFITM2, EFNA1, KMT2E, ATP1B1, FAM204A, RHOBTB3, PPP1R14A, IGFBP4, CYB5A, TOP1, BCAM, LSM4, RPL10A, NENF, NHP2, ARC, ARRDC3, HSPA2, LIMD2, MYL6, RPS9, GNAI1, LMNA, RPL7, MAGED2, UQCRC1, RGS5, TMEM258, PGK1, C19orf53, PRDX3, SPARCL1, AP2M1, PDGFRB, TOB2, RBX1, TPT1, AKR1B1, LDHA, RPS26, UBXN8, TOMM22, CD52, LIMS1, HLA-DPA1, ACTG1, EMC10, GNAI3, BST2, MDH1, PSMB1, TRA2B, INTS6, HSPA1A, ARF6, H1-0, MT-ND4L, PLAAT3, RNF11, ZNF706, H2AX, IFI16, HDDC2, NKG7, FSCN1, ATP5MC3, APOA1, FAM241A, RPS3, CKS2, MT-ND2, PRR15, HSPA5, RAC1, MYADM, TNNI3, MGST2, LPXN, CFLAR, GADD45GIP1, MYDGF, ATP5F1C, SUMO3, CFI, HLA-DPB1, TMEM50A, IDH1, RPL17, IFI44L, PRCP, GSN, ST3GAL4, RPL27A, CCL2, KTN1, EIF4G1, MAOB, METAP2, RPS18, HES1, UBE2A, LSM6, NDUFC2, RPL8, C7, LDB2, PPP1CC, MAP1LC3B, ECH1, EIF3E, TMSB10, PPP1R12A, KLF6, PEBP1, RPS15, TMEM120A, RPL24, ARL4A, FST, PHLDA2, DNAJA1, ATP5MF, TSPO, NOP10, ATP5ME, MYO10, NUTF2, HSD17B10, CD44, GIMAP7, BEX1, PTMS, LUM, COX7C, TERF2IP, RSRC2, BSG, LGALS3, DUSP2, DSP, H3-3A, PAFAH1B3, NDUFB8, LSM7, KRT8, ANAPC11, CXCL2, SNRPD1, CLIC2, RPS13, OCIAD1, RPS25, SQSTM1, CRYAB, CHCHD2, MYLIP, HNRNPA1, UBE2I, IL2RG, EIF3H, NR4A1, RPS17, RPL9, IFIT3, RAB11A, PSMB7, UROS, PLK2, NSG1, HNRNPA1L2, FN1, STING1, SERPINF1, MT-ND3, ERG28, RPS15A, TCF25, PYURF, RPLP1, RPS20, CBX3, CD69, RSL1D1, P4HB, H2AZ2, SCD, PLA2G12A, CAV2, ANKRD12, ARL2BP, EFHD1, FABP5, CCL5, ZNF385D, EMCN, IGFBP2, ITGB2, CCND2, SRSF9, CLU, NUDC, COX7B, SEC61G, IFI27, GSTA1, STOML2, HSPA6, NDUFA7, CLEC14A, COL4A2, PSMC1, UGP2, CCDC3, APP, UQCRB, UBA2, AP2S1, RPAIN, HIF1A, PGM1, CFDP1, GSTA4, TYROBP, MLF1, SERPINB9, RERGL, MOB1A, PIM1, HS6ST1, HUWE1, LPL, TFPI, BMPR2, CTTN, PPP1R10, NDRG2, SELENOH, HLA-B, BTG1, ATP5PF, EDN1, SEC14L1, TOPORS, DAD1, AMD1, MICOS10, BEX3, RAMP2, MAFF, NDUFB2, ANXA6, HS3ST1, G3BP2, MYC, OST4, LSM5, EPHX1, CD2, NDUFB6, BIRC3, MRPS21, RPL26L1, TSPAN6, CD74, NXF1, ITM2A, BAMBI, RPS19, TSTD1, SMARCA1, TPM2, SNRPE, RHOC, REEP6, TSPAN4, EVI2B, TPM3, PLD3, STMN1, CHMP5, SNAI1, PSMB3, PSMD4, RBMX, ENAH, RHOG, SEC31A, OSER1, NME1, RPS8, LUZP1, HLA-C, RPL18, CLNS1A, SNU13, KLF10, LY6E, FAU, PLN, SPRR2F, ARF5, AKAP9, HIGD1A, MEX3B, NFIB, PTTG1IP, SH3BGRL, RPL35, TIMP1, RAD23B, RABAC1, HCST, ATP5MJ, CHCHD10, GREB1, S100A6, RPS12, NONO, PABPN1, CCDC85B, KCTD12, ZNF428, LGALS3BP, FDPS, ACTA2, SRSF3, EIF4A3, TCEAL9, RSL24D1, MTRFR, STOM, RAN, ALOX5AP, ITM2B, SLC25A3, ARHGDIA, ARGLU1, IFI44, SPRY1, SARAF, HSP90AA1, ANGPT2, MYCT1, NINJ1, WASF1, PRELID1, UBE2E3, EMX2, PALLD, GLIPR1, MRPL4, IFRD1, CNOT7, SF3B6, PSMB2, RPL18A, WIPF3, FHL2, ACTB, RPL34, RPL23A, LHFPL6, IFI35, TINAGL1, TIMP3, LAPTM5, B2M, SOWAHC, HNRNPR, GAPDH, BLOC1S2, CHIC2, CALR, EIF1B, WWTR1, NDUFB10, RPS27L, RPL38, TSPYL1, FGF7, BEX4, AMH, MAP4K4, PSMA2, DUSP23, ADIRF, RPL29, SOX4, DAG1, PCDH17, ISCU, LMOD1, NDUFS6, PHF6, CAPZA1, MRPL23, ELOB, PET100, RPS24, DAZAP2, HOPX, UQCC2, YAP1, RBP1, PSMD14, TXNIP, INHA, HHEX, XBP1, ERP29, ATP5PO, CUEDC2, YPEL2, NDUFA2, ATP5F1E, DEPP1, GPX4, C6orf62, PPP1CA, NDUFA6, CAVIN2, UBE2S, COXFA4L2, ENSA, RPL32, ATOX1, TCEA3, PPP2R5C, CSRP2, RPL5, INHBB, RPL23, NUPR1, FCGRT, DNPH1, PDCD6, MRPL14, SNRPF, ACSM3, SKP1, PPIB, GJA1, ADM, PGF, VWF, MDK, CYTIP, TMED9, IMPDH2, USO1, ADAMTS1, TJP1, GPX3, EBPL, NDUFAB1, CYB5R3, NDUFA12, S100B, S100A10, ID1, HLA-DRB1, NBL1, STK4, MORF4L2, DNAJB1, EPDR1, PSMA3, SNRPN, HTRA1, SNRPG, JMJD1C, TXNDC12, NCOR2, CPE, PFN1, DMAC1, ACTN1, HSPA9, TPI1, CYCS, RNASEH2C, SMARCB1, ARHGDIB, ARHGAP29, GSTP1, NDUFB11, WTAP, IL32, EIF6, SERF2, LCMT1, ECHS1, DNAJB4, BRD2, SSBP1, FXYD5, AFF4, CD37, MT-CYB, HSDL2, EEF1G, C1S, SRSF7, EMP3, GATA4, TMEM14A, POMP, JPT1, TMA7, RPL11, PDIA6, PLIN3, CSRP1, EMP1, ATP5MC1, VCAN, SMC3, DPY30, UQCRFS1, GIMAP8, HSPA1B, RANBP1, PSMA7, DOK2, LBH, SYNE2, COL4A1, SLC25A25, MAP2K3, MT-ATP6, NDUFV2, PNRC2, ENO1, LPAR6, TUBB4B, MFAP4, NAP1L1, CRIP1, CALM3, FLOT1, EAPP, MT-ND4, DPP7, VDAC1, TSHZ2, BZW1, LAPTM4B, NAA38, MGST3, NDUFAF3, TAGLN2, COL6A1, PHLDA1, OCIAD2, NDUFS5, DDIT3, CAVIN3, ZFAND6, NCOA7, IRS1, SFRP4, SNRPD3, DDX17, COL18A1, ACTN4, CHD1, CLIC1, TIMM8B, HACD3, SH3BGRL3, GUK1, ARPC3, UBE2D3, GADD45A, MYL9, NDUFS4, AVPI1, PSME2, TSC22D3, SRP9, UQCRH, SOCS2, TXNDC17, EBF1, HERPUD1, FDXR, PDLIM1, KHDRBS1, NAA50, EID1, CRIP2, TMED10, C11orf96, KRT18, MSI2, CTSD, GNAS, JAK1, RPS3A, SMARCE1, ELOC, COX6C, HSPG2, DYNLL1, NICOL1, MAGOH, AXL, APEX1, PTGES3, MX1, ATF4, TBCB, SDC2, UBE2V2, CD9, ZFP36, RPL26, ICAM1, KLF4, COX8A, TAGLN, CTSS, UBA52, ANP32B, RPL13, TGFB1I1, CARHSP1, NUDT4, GPR183, MFAP2, CMTM3, ARF4, PKIG, IFNGR1, SP100, CYRIB, BLOC1S1, PRMT1, LMCD1, TCAF1, TCF21, BAZ1A, MDH2, EIF5A, COX4I1, GATM, TXN, PTPRC, TUBA4A, DDX5, VMP1, ACTR3, PAIP2
Column: media-5.xlsx-Ovarian_cell_markers-gene
Caption: TMPRSS2 or FURIN and moderate levels of ANPEP (~5% double-positive with TMPRSS2 or FURIN) (**Table S5**)

Paper: PMC7263504
